Paper: PMC11698655
Source: Rummagene, which extracts columns of genes from supplementary tables. Genes are given as human symbols even where the study used another organism, and not in the table's order.

Column: NIHMS2031095-supplement-1.pdf-3-RPL35A
Genes (5): RPL11 RPL5 RPS17 RPS19 RPS24

Column: NIHMS2031095-supplement-1.pdf-15-Affected_gene
Genes (7): RPL11 RPL35A RPL5 RPS17 RPS19 RPS24 RPS26

Column: NIHMS2031095-supplement-2.xlsx-Bulk_HSPC_and_LT-HSC-Unnamed_12
Genes (1745): AASDH AASS AATF ABCA13 ABCB11 ABCC1 ABO ACACA ACACB ACAD10 ACAP2 ACER2 ACOX1 ACOX3 ACSM3 ACSS1 ADAM10 ADAM18 ADAM22 ADAMTS3 ADAR ADCY6 ADD1 ADGRG6 ADGRV1 ADK ADORA1 ADSL AFF1 AFMID AGAP2 AGO3 AGO4 AGPAT2 AGTRAP AHI1 AHRR AKAP10 AKAP11 AKAP13 AKR1A1 AKT1 ALCAM ALDH16A1 ALDH1A1 ALDH3B2 ALG6 ALOX15 ALX1 AMDHD2 AMN1 ANGPT1 ANK3 ANKFY1 ANKLE1 ANKRD11 ANKRD12 ANKRD13A ANKRD13C ANKRD17 ANKRD28 ANKRD31 ANKRD36 ANKRD36C ANKRD50 ANKS1A ANO6 ANTXR2 ANXA7 AP2A1 AP2A2 AP2B1 AP3B1 AP3D1 AP3S1 APBB1IP APLF APLNR APOL2 APOL4 APOM AQR ARAP2 ARB2A ARFGEF2 ARHGAP17 ARHGAP18 ARHGAP21 ARHGAP26 ARHGAP27 ARHGAP32 ARHGAP35 ARHGAP45 ARHGEF10 ARHGEF3 ARID1A ARID3A ARID3B ARID4A ARIH1 ARIH2 ARK2N ARL13B ARL3 ARL5A ARL8B ARMH1 ARMH4 ARNT ARPC1A ARRB1 ARSJ ARSK ASAH1 ASCC1 ASCC3 ASGR2 ASH1L ASPH ASRGL1 ASXL1 ASXL2 ATAD1 ATAD2B ATE1 ATF2 ATF6 ATF7 ATF7IP ATG10 ATG14 ATG3 ATG4A ATG5 ATOSA ATP11B ATP2A2 ATP2A3 ATP2B1 ATP6V0A1 ATP6V1C1 ATP6V1E1 ATP8B4 ATR ATRX ATXN1 ATXN2 ATXN7 AUH AUTS2 AXIN1 B4GALT3 B4GALT6 BAALC BABAM2 BAD BAG4 BANP BAZ2B BBX BCKDHB BCL2L2-PABPN1 BCORL1 BDP1 BIRC2 BIRC6 BLM BLTP1 BMERB1 BMP1 BMP2K BMPR2 BOP1 BRCC3 BRD2 BRF1 BRIX1 BRWD1 BTBD2 BTRC BUD13 C14orf93 C1orf87 C2CD3 C2CD5 C2orf42 C2orf78 C9orf43 CA13 CACNA1H CACNB2 CADM2 CALCRL CALM2 CALR CAMK1D CAMSAP1 CAPN1 CAPN12 CAPN7 CAPRIN2 CAPZA1 CAPZA2 CARD18 CARD8 CARF CARM1 CARS2 CATSPERT CBFB CBLN2 CBX5 CCDC102B CCDC125 CCDC146 CCDC171 CCDC175 CCDC18 CCDC30 CCDC43 CCDC47 CCDC57 CCDC71L CCDC82 CCDC88A CCDC91 CCL18 CCNT1 CCR8 CCSER1 CCT6B CD109 CD163 CD2AP CD33 CD34 CD4 CD69 CDC14A CDC16 CDC27 CDC42BPA CDC42BPB CDC42EP3 CDC5L CDH11 CDH12 CDH17 CDH18 CDH2 CDH7 CDH9 CDK12 CDK13 CDK17 CDK19 CDK2 CDK6 CDKAL1 CEACAM21 CENPC CENPE CENPP CEP162 CEP170 CEP192 CEP290 CEP63 CEP72 CEP97 CEPT1 CERT1 CFAP47 CFH CFP CHAF1A CHD2 CHD4 CHD6 CHIC2 CHKA CHMP2B CHN2 CHRM3 CHST12 CIBAR1 CKAP5 CLCN7 CLDN12 CLEC14A CLEC16A CLEC2B CLEC9A CLIP1 CLIP2 CLK4 CLSTN1 CLTC CMC1 CMC2 CMPK2 CMTM6 CNNM2 CNOT4 CNST CNTN4 CNTNAP2 CNTRL CNTROB COBLL1 COL24A1 COL25A1 COMMD7 COMMD8 COP1 COPB1 COPG1 COPS3 COPZ1 CORIN CPA3 CPD CPEB3 CPEB4 CPNE8 CPSF1 CRADD CRAMP1 CRBN CRCP CREB1 CREB3L2 CREBBP CREM CRISP1 CRLS1 CRP CSAD CSE1L CSF2RB CSMD3 CSTPP1 CTCF CTDSPL CTDSPL2 CTNNA2 CTNNBL1 CTR9 CTSO CTSS CTU2 CUEDC2 CUL4B CUL5 CUL9 CUX1 CWC27 CWF19L2 CXXC4 CYB5B CYB5R4 CYFIP2 CYP7B1 CYRIA CYRIB CYTH1 DAB1 DACH1 DAZAP1 DBI DCAF1 DCAF6 DCAF8 DCBLD2 DCK DCPS DDB1 DDX24 DDX31 DDX39A DDX3X DDX42 DDX46 DDX52 DENND1B DENND4A DENND4C DERL1 DET1 DGCR6L DGKE DHRS4L2 DHX29 DHX36 DIAPH2 DIAPH3 DIDO1 DIP2A DIP2B DLC1 DLG1 DLG4 DMXL1 DNAH14 DNAH3 DNAJA3 DNAJC5 DNAJC6 DNAJC7 DNAJC8 DNASE1 DNMT1 DOCK5 DOCK8 DOT1L DPF2 DPH6 DPH7 DPRX DPY19L4 DPYD DRAP1 DRC10 DROSHA DSTN DTNA DTWD2 DUS2 DUSP26 DUSP6 DVL2 DYM DYNC2H1 DYRK1A EAF2 ECI1 ECPAS EDIL3 EEA1 EEF1G EEF2 EEF2K EFHC2 EFTUD2 EHF EHMT1 EIF1AY EIF2A EIF2AK4 EIF2B3 EIF3A EIF3H EIF4G3 ELF1 ELK1 ELOVL5 ELOVL7 ELP4 EMB EML2 EML4 ENTHD1 ENTPD4 ENTREP2 EP300 EPB41L3 EPB41L5 EPC1 EPC2 EPG5 EPHA3 EPHA4 EPS15L1 EPS8 ERAP1 ERBIN ERC1 ERCC4 ERCC8 ERICH3 ERMN ERO1B ESCO1 ESYT2 ETS1 EVA1C EVI5 EXOC1 EXOC6 EXOSC4 EXT2 EYA3 EZH1 F11R F8A2 FAM120A FAM120B FAM13A FAM13B FAM187B FAM193A FAM234A FAM91A1 FANCA FANCM FARP2 FARSB FAT4 FBF1 FBXL17 FBXL3 FBXO15 FBXO25 FBXO33 FBXO38 FBXO42 FBXO9 FBXW12 FBXW5 FBXW7 FCHSD2 FER FER1L6 FEZ2 FGFBP3 FHIT FHL1 FKBP5 FKTN FLNB FLOT1 FLYWCH1 FNBP1 FNBP4 FNDC3A FNIP1 FOXB1 FOXH1 FOXJ3 FOXM1 FOXN3 FOXP1 FRMD4B FRMD8 FRYL FSD1 FSTL5 FUBP3 FUS FUT8 FYB1 FYCO1 FYTTD1 FZD3 G3BP1 G3BP2 GAB3 GABPB1 GABRG1 GALK1 GALNT7 GALNTL6 GANAB GATA1 GATAD2A GATAD2B GBE1 GBF1 GBGT1 GCA GCC2 GCFC2 GCN1 GCSAML GDE1 GEN1 GGH GINS2 GJB6 GLB1 GLCCI1 GLI2 GLIPR1L2 GMEB2 GNA11 GNA15 GNAI1 GNAQ GNB1 GNG11 GNG7 GNL3L GNPTAB GOLGA5 GOLIM4 GOLPH3L GON4L GON7 GPATCH8 GPBP1 GPD2 GPHN GPHRA GPHRB GPN1 GPR141 GPX1 GRB2 GRIK3 GRIP1 GRK6 GRM1 GSK3B GTF2E2 GTF2F2 GTF2H3 GTF2I GUCY1A1 GUCY1A2 GUF1 GZMB HACL2 HAGH HCFC1 HDAC2 HDAC6 HDAC9 HDGFL2 HDLBP HEATR5B HELZ HEMGN HEMK1 HERC1 HERC2 HERC4 HERC5 HEXD HEXIM1 HGF HGS HIGD1C HINT1 HIVEP3 HLA-DMA HLA-DMB HLA-DOA HLA-DPA1 HLA-DQA1 HLA-DRA HLA-DRB1 HLA-DRB5 HLTF HLX HMCES HMGA1 HMGA2 HMOX2 HNRNPA2B1 HNRNPC HNRNPD HNRNPH1 HNRNPM HNRNPR HSD17B4 HSDL1 HSF1 HSF2 HSPA1A HSPG2 HTATSF1 HTR1F HTT HUWE1 IARS2 ICE2 IDO1 IFI16 IFI44 IFIH1 IFITM1 IFNAR2 IFNL4 IFT57 IFT74 IFT81 IFT88 IKBIP IKZF1 IKZF2 IL18RAP IL6R ILF3 ILRUN INO80 INPP4B INSR INTS11 IP6K1 IPO11 IPPK IQCF1 IQGAP1 IQGAP2 IQSEC2 ISOC1 ITCH ITGAL ITGAM ITGB2 ITM2A ITM2B ITPR2 ITPRID2 JAGN1 JOSD1 KANSL1L KANSL2 KANSL3 KAT6B KCNH2 KCNJ3 KCNQ5 KCTD20 KDM1A KDM2A KDM4C KDM5B KDM5D KDM6A KHDRBS2 KIAA1958 KIF13B KIF15 KIF1B KIF20B KIFAP3 KLF12 KLHL13 KLHL18 KLHL27 KLRF2 KMT2A KMT2C KMT5B KNTC1 KPNA4 KPNA6 KPNB1 KRABD4 KRAS KRT2 KRT222 KTN1 KXD1 KYAT3 LANCL3 LAPTM4A LAPTM4B LARP1B LARP4 LCN15 LCORL LCP2 LDAH LDHA LDLRAD2 LEMD2 LGR4 LHFPL6 LIMK2 LIN54 LIN9 LINGO2 LITAF LMAN2 LMBRD1 LMBRD2 LMF1 LNPK LONRF1 LPAR5 LPCAT1 LPCAT2 LPCAT3 LRBA LRCH1 LRCH3 LRRC3B LRRC63 LRRC8A LRRC8B LRRFIP2 LRTM3 LUC7L LYN LYPLA1 LYPLAL1 MACC1 MACF1 MACIR MACO1 MAD2L1 MADD MAEA MAFK MAGED1 MAGIX MALRD1 MAML1 MAML2 MAN1A1 MAN1A2 MAN1B1 MANBAL MAP2 MAP2K2 MAP2K5 MAP3K15 MAP3K3 MAP3K8 MAP4 MAP4K3 MAP4K5 MAPK10 MAPK14 MAPK8IP3 MAPKAP1 MAPKAPK2 MAPRE2 MARCHF2 MARCHF8 MARF1 MARK2 MAST4 MAT2B MBD5 MBNL1 MBOAT2 MBTD1 MBTPS1 MCM3AP MCRS1 MCTP2 MDC1 MDGA2 MECP2 MED13 MED13L MED25 MEF2C MEF2D MEGF9 MEMO1 MEN1 METAP2 METTL16 MFF MFSD8 MGA MGAT4C MGLL MGME1 MGMT MIB1 MICAL2 MICU1 MICU2 MIDN MIER1 MIER2 MIGA1 MIGA2 MIP MIPOL1 MITF MKLN1 MLF2 MLLT1 MLLT10 MLXIP MMS19 MMS22L MNAT1 MND1 MOB1B MOG MON1B MOV10L1 MPDZ MPHOSPH9 MPL MPP7 MROH1 MRPL13 MRPS28 MRPS9 MRTFA MS4A3 MSL3 MSN MTDH MTF2 MTG1 MTM1 MTMR12 MTMR2 MTMR3 MTMR4 MTR MTX2 MXD1 MYBL2 MYBPC1 MYCBP2 MYH10 MYO9B MYOD1 MZT1 N4BP2L2 NAALAD2 NAB1 NACC2 NADK NARF NBAS NBEA NBPF19 NCAPD2 NCAPD3 NCAPG NCEH1 NCKAP1 NCOA1 NCOA3 NCOA4 NCOA5 NCOA7 NCOR1 NDE1 NDEL1 NDFIP2 NDUFAF6 NECAB1 NEDD1 NEDD4L NEGR1 NELFB NEUROD1 NF1 NF2 NFAT5 NFATC1 NFATC3 NFIA NFIB NFIC NFIX NFU1 NFX1 NFYC NIBAN2 NIPBL NKAIN2 NLGN1 NLK NME7 NME8 NMUR1 NNT NOSIP NOTCH1 NOTCH2 NPEPPS NPLOC4 NPR2 NPRL3 NR3C1 NRIP1 NSD1 NSD2 NSMCE1 NSMCE2 NSRP1 NT5C2 NTM NTSR1 NUAK2 NUDCD3 NUMA1 NUMB NUP205 NUP214 NUP35 NUP50 NUP98 NYAP1 OCIAD2 ODC1 ODF2 OGFRL1 OOSP1 OR8G1 ORAI1 ORC2 ORC5 OSBPL1A OSBPL5 OSBPL8 OTOL1 P2RY1 PA2G4 PAAF1 PACS1 PACSIN2 PAFAH1B1 PAG1 PAK2 PAN3 PAOX PAPOLA PAPSS1 PAQR7 PARD3B PARN PARP11 PARP8 PARVB PARVG PBRM1 PBX3 PCBP2 PCLO PCMTD1 PCMTD2 PCNX1 PCNX4 PDCD6IP PDE3A PDE4B PDE7A PDHX PDIK1L PDK4 PDLIM5 PDPK1 PDPR PDXDC1 PDZD9 PDZRN4 PELI2 PFDN2 PGBD2 PGM2L1 PGPEP1 PGRMC2 PHACTR4 PHF13 PHF14 PHF20L1 PHF21A PHF3 PHLPP1 PHRF1 PHYKPL PI4K2A PI4KA PIAS4 PIBF1 PICALM PIEZO1 PIGO PIK3C3 PIK3CB PIK3R1 PIK3R4 PIKFYVE PIP5K1A PIP5K1B PITHD1 PITPNM2 PITRM1 PKD1 PKIG PKN2 PKNOX1 PLCB1 PLCB4 PLCH1 PLEKHA2 PLEKHA4 PLSCR2 PLXDC2 PMPCA PNLIPRP3 PNPT1 POC1A POLA2 POLD1 POLE POLN POLR2A POLR2G POM121C POM121L12 POU3F4 PPA2 PPAT PPCDC PPDPFL PPFIA1 PPHLN1 PPIG PPIH PPM1B PPP1R12A PPP1R16A PPP2CA PPP2R2A PPP2R2B PPP2R5C PPP2R5E PPP3CA PPP3CC PPP3R1 PPP6C PPP6R1 PPP6R2 PPP6R3 PRCC PRDX6 PRKACB PRKAR1B PRKAR2A PRKCB PRKDC PRKG1 PRKG2 PRMT2IP PRMT3 PRMT9 PRORP PROS1 PRPF6 PRR12 PRR16 PRRC2A PRSS57 PSMB8 PSMD9 PSMG1 PTBP1 PTBP2 PTBP3 PTEN PTGDS PTGES3 PTK2 PTP4A1 PTP4A2 PTPN1 PTPN13 PTPN4 PTPRA PTPRD PTPRG PUS10 PYM1 QRICH1 R3HCC1L R3HDM2 R3HDM4 RAB11FIP2 RAB11FIP3 RAB11FIP4 RAB3C RAB3GAP1 RAB6A RAB7A RABEP1 RABGAP1 RABL6 RACGAP1 RAD23A RAD51B RADX RALBP1 RALGAPA1 RALGPS1 RALGPS2 RANBP10 RANBP9 RAP1B RAP2A RAPGEF3 RAPGEF6 RARB RARRES1 RASA1 RASGRF2 RASSF3 RBBP4 RBFOX2 RBM26 RBM4B RBM6 RBMS2 RBMS3 RBMX RBPMS RC3H1 RCOR1 REL RELB RELL1 RERE REV1 RFC1 RFX2 RFX5 RGS18 RGS21 RHOA RHOH RHOT1 RICTOR RIF1 RIMKLB RIMS2 RIPPLY3 RNF112 RNF121 RNF126 RNF145 RNF169 RNF216 RNF220 RNF24 RNLS RNPS1 ROBO1 RPGRIP1L RPL29 RPN1 RPN2 RPRD2 RPS4Y2 RPS5 RPS6KA1 RPS6KA3 RPS6KA5 RPTOR RRAGB RRM1 RRP36 RSAD2 RSRC2 RTKN2 RTL3 RTN3 RUFY1 RUSC2 RWDD1 RXFP1 S1PR2 SACM1L SAE1 SAMD13 SAMD4B SAMHD1 SAMTOR SANBR SAP30BP SBF2 SCAF4 SCAF8 SCAI SCAMP1 SCAP SCAPER SCCPDH SCG2 SCMH1 SCYL2 SDCBP SDHA SDHC SEC14L1 SEC22B SEC23A SEC24A SEC24B SELENBP1 SELENOI SELENOO SEM1 SEMA3A SEMA3C SEMA3D SEMA4D SEMA4F SENP1 SENP6 SENP7 SEPTIN7 SERPINB6 SERPINI1 SESN3 SETDB1 SETX SF1 SF3B2 SFRP4 SGCG SGCZ SGTA SH2D6 SH3GL1 SHCBP1 SHISAL2B SHOC2 SHPRH SHROOM4 SIK3 SINHCAF SIPA1 SIPA1L3 SIRPD SIRT3 SKAP1 SKI SKIC3 SLC10A7 SLC12A2 SLC16A10 SLC16A7 SLC16A9 SLC20A1 SLC25A12 SLC25A17 SLC25A30 SLC25A37 SLC27A2 SLC27A4 SLC30A9 SLC35D1 SLC35F5 SLC38A10 SLC38A2 SLC38A9 SLC39A10 SLC3A2 SLC40A1 SLC4A8 SLC61A1 SLC6A16 SLC7A3 SLC7A5 SLC7A6 SLC8A1 SLC9A5 SLITRK1 SLITRK6 SLMAP SMAD2 SMARCA2 SMARCA4 SMARCC1 SMC1B SMC5 SMCHD1 SMG1 SMG6 SMYD3 SNAP23 SNAPC4 SNRPA SNTB1 SNTB2 SNX12 SNX13 SNX16 SNX27 SNX33 SOCS7 SP1 SP100 SPAG5 SPAST SPATS2 SPC25 SPCS3 SPDYC SPEN SPI1 SPIN4 SPINT1 SPINT2 SPMIP11 SPOCK3 SPPL3 SPSB3 SPTAN1 SRCAP SREBF2 SRP68 SRPK2 SRRM2 SRSF10 SS18L1 SSBP2 SSH2 SSR1 ST3GAL3 ST6GAL2 ST6GALNAC3 ST8SIA4 STAC STAG2 STAM STARD10 STAT3 STAT5B STAU1 STAU2 STIM2 STING1 STK17B STK33 STK38 STK4 STRAP STXBP2 STXBP4 SULT1B1 SUMF1 SUMO3 SUPT3H SUZ12 SVEP1 SYBU SYT1 SYTL4 SYVN1 TAB2 TADA3 TAF1 TAF12 TAF15 TAF2 TAF4 TAFA2 TAGAP TAL1 TALDO1 TANC2 TANGO2 TAOK1 TAOK3 TARS3 TASP1 TAX1BP1 TBC1D10A TBC1D16 TBC1D30 TBC1D5 TBCK TBL1XR1 TBL1Y TCAIM TCEA2 TCF12 TCF20 TCF25 TCF3 TCF4 TDRD3 TDRD9 TEC TENM1 TENM4 TES TESMIN TET2 TET3 TEX2 TFAP2B TFB1M TFEC TGFB1 TGIF1 TGIF2LY THADA THOC2 THRAP3 TLE4 TLK1 TLK2 TM7SF3 TMC8 TMCC1 TMCO1 TMEM107 TMEM120B TMEM123 TMEM135 TMEM150B TMEM161B TMEM164 TMEM168 TMEM17 TMEM200A TMEM209 TMEM214 TMEM237 TMEM50A TMEM68 TMEM74 TMEM87A TMEM87B TNIK TNKS2 TNNI3 TNPO1 TNPO2 TNPO3 TNRC18 TNRC6A TNRC6B TNRC6C TNS3 TOE1 TOGARAM1 TOR1AIP1 TOR4A TOX TP53BP1 TP63 TPCN2 TPR TPST1 TRAF2 TRAF3 TRAF7 TRAIP TRAPPC10 TRAPPC8 TRAPPC9 TRIM24 TRIM26 TRIM37 TRIM44 TRIM65 TRIP11 TRPC4AP TRPM6 TRRAP TSC1 TSPAN2 TSPAN5 TTBK2 TTC27 TTC28 TTC39B TTC9C TTLL10 TUBA1C TUBB1 TUBGCP2 TULP4 TVP23B TXNDC11 TXNL1 TYROBP UBA2 UBA6 UBE2E3 UBE2G1 UBE2I UBE2O UBE2QL1 UBE2R2 UBE4B UBIAD1 UBR1 UBR3 UBR4 UBR5 UBXN2B UBXN6 UBXN8 UGDH UGGT2 UIMC1 ULK4 UNC5C UNK UNKL UPP1 URI1 USO1 USP15 USP16 USP32 USP34 USP38 USP39 USP4 USP45 USP48 USPL1 UVRAG VAC14 VAPA VAV1 VBP1 VCL VCPIP1 VCY VEPH1 VEZF1 VMP1 VPS13A VPS13B VPS13C VPS13D VPS33B VPS37B VPS51 VPS52 VPS53 VPS8 VRK2 VTA1 WAPL WARS2 WASF2 WASHC3 WDR36 WDR41 WDR44 WDR82 WFDC1 WIPF2 WIPI2 WNK1 WRN WSB1 WWOX WWP2 XAB2 XAF1 XPO4 XPO6 XPO7 XRCC1 XRCC5 XRN1 XRN2 XYLT1 YEATS2 YLPM1 YWHAE ZBTB20 ZBTB25 ZBTB41 ZBTB7A ZBTB8A ZC3H18 ZDHHC2 ZDHHC20 ZEB1 ZFAND1 ZFAND6 ZFAT ZFC3H1 ZFHX3 ZFPM2 ZFR2 ZGLP1 ZGPAT ZHX2 ZHX3 ZKSCAN1 ZKSCAN4 ZMIZ2 ZMYM4 ZMYND8 ZNF136 ZNF148 ZNF175 ZNF217 ZNF234 ZNF236 ZNF248 ZNF250 ZNF251 ZNF26 ZNF260 ZNF267 ZNF28 ZNF280B ZNF331 ZNF384 ZNF407 ZNF41 ZNF441 ZNF484 ZNF490 ZNF496 ZNF512 ZNF519 ZNF521 ZNF541 ZNF552 ZNF555 ZNF557 ZNF562 ZNF608 ZNF609 ZNF616 ZNF621 ZNF623 ZNF638 ZNF655 ZNF678 ZNF680 ZNF69 ZNF699 ZNF714 ZNF738 ZNF746 ZNF773 ZNF780A ZNF791 ZNF81 ZNF888 ZNF92 ZNG1F ZNHIT1 ZNRF2 ZSWIM5 ZSWIM9 ZUP1 ZZEF1

Column: NIHMS2031095-supplement-2.xlsx-Bulk_HSPC_and_LT-HSC-Unnamed_17
Genes (1100): AATF ABCA3 ABCB5 ABCB8 ABCC1 ABI1 ABL1 ABL2 ABO ABTB2 ACADM ACAP1 ACSL3 ACTB ACTL9 ACVR2A ADAM29 ADAMTS1 ADAMTS18 ADAMTSL3 ADGRE5 ADGRL2 ADIPOR1 AFF1 AFF3 AGAP2 AHI1 AKAP13 AKR1C3 AKT1 AKT2 ALDH2 ALG14 ALOX12 ALOX15 ALOX5 AMER1 ANKRD44 ANLN ANP32A ANP32B ANXA1 APAF1 APC APC2 APH1A APLNR ARAF ARAP2 ARHGAP25 ARHGAP26 ARHGEF2 ARHGEF4 ARID1A ARID1B ARID2 ARID4A ARID5A ARMCX2 ARNT ASL ASNS ASPM ASXL1 ATF1 ATF2 ATF4 ATF5 ATF7IP ATM ATP8B1 ATR ATRX AUH AVPI1 AXIN1 B2M BAALC BAD BAG1 BAK1 BAX BBC3 BCAS4 BCL10 BCL11A BCL2A1 BCL2L1 BCL2L12 BCL2L2 BCL7A BCL9 BCOR BFSP2 BGN BID BIRC2 BIRC6 BLCAP BLM BMPR1A BNIP3 BOK BOP1 BORCS8-MEF2B BRCA1 BRCA2 BRD2 BRIP1 BRMS1 BSPRY BTG1 BTG2 BTK BTRC BUB1B C2CD5 C3AR1 CADPS2 CAGE1 CALCR CAMK2B CAMK2D CAPG CARD8 CARS1 CASC3 CASP1 CASP8 CAV1 CBFA2T3 CBFB CBLB CBX4 CCDC6 CCN1 CCN2 CCNC CCNE1 CCNF CCNG1 CCNT1 CCR7 CCR9 CD109 CD151 CD200 CD248 CD44 CD46 CD52 CD53 CD6 CD69 CD79B CDA CDC20 CDC25B CDC25C CDC27 CDC34 CDC42 CDC6 CDH10 CDH11 CDK11A CDK2 CDK2AP1 CDK6 CDK7 CDKN1B CDKN2D CDT1 CEACAM7 CELA1 CFLAR CFP CHD2 CHD3 CHD5 CHEK2 CHFR CHIC2 CHKA CIITA CIRBP CITED2 CITED4 CLTC CLU CMTM7 CNBP CNNM4 CNR2 CNTN4 CNTRL COL11A1 COL16A1 COL19A1 COL1A1 COL28A1 COL4A3 CORO1A CORO1C COX6C CRB2 CREB1 CREB3L1 CREB3L2 CREBBP CRIPTO CRIPTO3 CRKL CRTC2 CRTC3 CSE1L CSF1R CSF3R CSMD3 CSNK2A1 CSPG4 CST6 CSTA CSTB CTHRC1 CTNNB1 CTNND1 CTNND2 CTTN CUBN CUEDC1 CUL1 CUL4B CUX1 CXCL10 CXCR3 CYB5R4 CYP2A6 CYP2D6 CYP7A1 CYP7B1 CYRIA DAB2 DACH2 DAXX DBN1 DDB2 DDX1 DEK DENR DGKE DIRAS3 DKC1 DKK1 DLC1 DLG1 DLGAP1 DLST DMTF1 DNAJC24 DNAJC6 DNAJC9 DNAL4 DNMT1 DNMT3A DPT DRAM1 DSG2 DST DTX2 DUSP10 DUSP2 DYM DYRK1A E2F2 E2F3 E2F4 E2F6 EBAG9 EBF1 ECT2 EEF1A2 EGF EGR2 EGR3 EHMT1 EIF1AX EIF1B EIF2AK2 EIF3A EIF3C EIF3I ELAVL1 ELF4 ELK1 ELK3 ELL ELOVL5 EML4 EMSY ENAH ENC1 ENPP2 EP300 EPB41L3 EPCAM EPG5 EPHA2 EPHA3 EPHA7 EPO EPOR EPS15L1 EPS8 ERBB3 ERC1 ERC2 ERCC4 ERCC5 ERCC8 ERICH1 ESR2 ETS1 ETS2 ETV1 EXT1 EXT2 EZH2 FAIM FANCA FANCE FANCF FANCG FAS FAT2 FBLN1 FBXL7 FBXO31 FBXO5 FBXW7 FCGR2B FEN1 FES FGF10 FGF11 FGF13 FGF5 FGF9 FGFR2 FGFR4 FH FHIT FHL2 FLCN FLI1 FLII FLNB FLT1 FLT3 FMNL3 FNBP1 FNBP4 FNIP1 FOSB FOSL1 FOSL2 FOXA1 FOXG1 FOXM1 FOXO1 FOXO4 FOXP1 FOXP3 FRAT1 FRMD8 FRYL FSCB FST FSTL3 FUBP1 FUS FUT8 FXYD5 FYN GAB1 GAB2 GABPB1 GAK GALNT5 GATA1 GATA3 GATA6 GBP1 GCNT3 GDF15 GEN1 GFI1 GGH GHR GHRH GLB1 GLI2 GMPS GNA11 GNAQ GOLGA5 GOPC GPHN GPR161 GPR68 GPX1 GRB10 GRB2 GRN GSE1 GSK3B GSPT1 GTF2H1 GUCY1A2 H1-5 HAPLN1 HAS2 HBP1 HDAC2 HDAC6 HDLBP HEXIM1 HGF HHEX HIP1 HIPK2 HIVEP1 HIVEP3 HLF HLTF HMGA1 HMGA2 HMGB1 HMGCR HNRNPA2B1 HNRNPD HOXB8 HOXC11 HOXC13 HOXD13 HPSE HRAS HSP90AA1 HSPA5 HSPD1 HSPG2 HTATIP2 HUS1 ICAM1 ICAM5 ID2 IDH1 IDO1 IER3 IFI27 IFNAR1 IGF1R IGFALS IGFBP2 IGFBP7 IGSF8 IKZF1 IKZF2 IL2 IL23A IL6ST IL7 ING2 ING4 INHBE INPPL1 IRAG1 ITGA9 ITGAX ITGB4 ITK JAG1 JAG2 JAK2 JAZF1 JUN JUNB KAT6B KCNQ5 KDM2B KDM4C KDM5C KDM6A KDM8 KDR KITLG KIZ KLF3 KLF5 KLF6 KLK11 KMT2A KMT2C KMT2D KPNA5 KRAS KRT73 KSR1 KTN1 LACTB LATS1 LATS2 LCK LCP1 LEF1 LFNG LIFR LIMD1 LIMK1 LMF1 LMO1 LMO7 LNPEP LOX LOXL2 LOXL3 LOXL4 LPAR1 LPP LRBA LRGUK LRP2 LRP5 LTA LTB LYN M1AP MACF1 MACROD1 MAD2L1 MAF MAFA MAFG MAFK MAMDC4 MAML2 MANF MAP2 MAP2K1 MAP2K5 MAP3K1 MAP3K8 MAP4 MAP4K2 MAPK1 MAPK10 MAPK12 MAPK14 MAPK6 MAPK7 MAPK9 MAPKAPK2 MAPRE1 MARCHF3 MAS1 MATK MBD2 MC2R MCC MCL1 MCM2 MCPH1 ME3 MECOM MEF2C MEF2D MEIS1 MEN1 MERTK MET METAP2 MIB2 MID1 MIER1 MITF MIXL1 MKRN3 MLH1 MLLT1 MLLT10 MLLT3 MLLT6 MME MMP14 MMP2 MMP9 MN1 MNAT1 MNX1 MPL MPPE1 MRC1 MRE11 MRTFA MSH3 MSN MST1 MTHFR MTMR3 MTOR MUC13 MUC16 MUC6 MUTYH MVP MXD1 MYBBP1A MYBL1 MYBL2 MYEOV MYH11 MYH9 MYOD1 NAA10 NACA NAPA NAT2 NBN NCAPD2 NCKIPSD NCOA1 NCOA2 NCOA3 NCOA4 NCOA6 NCOR1 NDRG1 NDRG2 NECTIN4 NEIL1 NELFCD NEU3 NF1 NF2 NFAT5 NFATC1 NFATC3 NFIB NFIC NFIX NFKB1 NFKB2 NFKBIA NFKBIE NIPBL NKAIN2 NKX2-1 NKX2-2 NKX2-5 NKX3-1 NLRC4 NME3 NMT1 NOD1 NONO NOTCH1 NOTCH2 NOTCH4 NPY1R NQO1 NR2F1 NR2F6 NR3C2 NRAS NRF1 NRIP1 NRXN2 NSD1 NSD2 NSD3 NTRK3 NUDT6 NUMA1 NUP214 NUP98 NUTM1 OBSCN OLFM4 OLIG2 OMD OPCML OTOF OTX2 P2RY14 P2RY8 PACSIN2 PAEP PAF1 PARVB PATJ PATZ1 PAWR PAX2 PAX3 PAX5 PAX6 PAX7 PAX8 PBRM1 PBX1 PBX3 PCED1B PCM1 PCNA PDCD4 PDCD6 PDE11A PDE4D PDE4DIP PDGFA PDGFRL PDX1 PEBP1 PECAM1 PEG10 PEG3 PER1 PGGHG PHF6 PHIP PHLPP1 PHOX2B PIAS3 PICALM PIK3CA PIK3CD PIK3R1 PIM3 PITX1 PKHD1 PKIG PKM PKNOX1 PLA2G4A PLAGL1 PLAUR PLCB1 PLD1 PLEKHA2 PLEKHA8 PLEKHB1 PLK1 PLPP3 PLXNB1 PMEL PMS1 PNMA1 POU4F1 POU5F1 PPARD PPP1CA PPP1R1A PPP1R1B PPP2R1A PPTC7 PRCC PRDM1 PRDX1 PRKAR1A PRLR PROS1 PRPS1 PRRX2 PSAP PSEN2 PSIP1 PSMD2 PTBP1 PTCH2 PTEN PTH PTHLH PTK7 PTMA PTN PTP4A3 PTPA PTPN11 PTPN13 PTPN14 PTPN21 PTPN6 PTPRD PTPRE PTPRG PTPRH PTPRK PTPRU PTTG1IP PUS10 PXN RAB5C RABEP1 RABGGTB RAD23A RAD51B RAD51D RAD52 RAD9A RALA RALB RALGDS RALGPS2 RAMP1 RANBP17 RANBP2 RAP1B RAP1GAP RAP1GDS1 RAP2A RAP2B RAPGEF1 RAPH1 RARB RARG RARRES1 RASA1 RASA3 RASGRF2 RASSF1 RASSF6 RB1 RB1CC1 RBBP5 RBBP6 RBL1 RBL2 RBM34 RBM5 RCHY1 RECQL RECQL4 RECQL5 REG3A REG4 REL RELB RERE REST RET RFX2 RFX5 RGS1 RGS19 RGS3 RHBDF2 RHOA RHOB RHOC RHOF RHOH RIOX2 RMI2 RMND5B RNF139 RNF157 RNF213 RNF216 RNF220 RNF43 ROBO1 RORC RPA2 RPL26 RPN1 RPS6KA1 RRAS RRAS2 RRM1 RRP9 RSPO2 RSRP1 RTN4 RUNX2 RUVBL2 S100B S100P S1PR4 SATB1 SAV1 SBDS SBNO1 SCAMP4 SCLT1 SDC1 SDCCAG8 SDHAF2 SDHC SEL1L SELE SEMA4D SEPTIN5 SEPTIN6 SEPTIN9 SERPINB1 SERPINB3 SETBP1 SETD2 SFPQ SFRP4 SH3BGRL2 SH3BP2 SH3GL1 SHC1 SHC4 SIAH2 SIK3 SIPA1 SIRT1 SIX1 SKI SKP1 SKP2 SLC16A3 SLC34A2 SLC38A2 SLC39A6 SLC44A4 SLC5A8 SLC6A3 SLC9A2 SLC9A9 SMAD2 SMAP1 SMARCA4 SMG6 SMO SMYD3 SNAI2 SNX5 SOCS2 SOX11 SOX2 SOX8 SP140 SPA17 SPECC1 SPI1 SPINK7 SPINT1 SPP1 SPPL2B SPPL3 SPTAN1 SRI SRPK2 SRSF3 SS18 SS18L1 SSX2 ST13 STAG2 STARD13 STAT3 STAT5B STEAP2 STK11 STK38L STK4 STRN STX4 SUFU SUSD3 SUZ12 SWAP70 SYDE1 SYNE2 SYNE3 TAC1 TAF15 TAL1 TAL2 TAP2 TBX21 TBX22 TCEA1 TCF12 TCF3 TEC TEK TET2 TFAP4 TFG TGFA TGFB1 TGFB2 TGFBR2 THADA THBS2 THBS3 THPO THRAP3 TIAM1 TIMP2 TJP2 TK1 TLCD3A TMEM74 TMPRSS6 TMSB10 TNFAIP1 TNFRSF1B TNFRSF6B TNFSF10 TNFSF13B TNFSF18 TNR TOP1 TOP2B TP53INP1 TPD52 TPM3 TPR TRAF1 TRAF3 TRAF4 TRAF7 TRAP1 TRIM24 TRIM27 TRIM37 TRIP11 TRPM1 TRPV1 TSC1 TSC2 TSPAN1 TSPAN8 TTC39B TTL TTLL3 TWIST1 TXN TYRO3 UBA7 UBE2D2 UBL7 UNC79 UQCRC2 USF1 USP15 USP3 USP32 USP38 USP39 USP4 UTP3 VAC14 VAV1 VCL VEPH1 VGF VRK1 VTCN1 WASF2 WDR82 WFDC1 WIF1 WNK2 WNT3A WRN WWOX WWP1 XAF1 XIRP1 XPC XRCC3 XRCC6 XXYLT1 YBX1 YWHAE ZBTB48 ZDHHC14 ZDHHC3 ZEB2 ZFHX3 ZFP36L1 ZMYM2 ZMYND8 ZNF146 ZNF217 ZNF331 ZNF35 ZNF384 ZNF423 ZNF442 ZNF521 ZNF569 ZNF608 ZSCAN22

Column: NIHMS2031095-supplement-2.xlsx-HSC_and_RBC-Unnamed_17
Genes (1454): AATF ABCA1 ABCA3 ABCB5 ABCB8 ABCC1 ABHD2 ABI1 ABL1 ABL2 ABO ACADM ACAP1 ACCS ACSL3 ACTB ACTL9 ACVR1B ACVR2A ADAM23 ADAM29 ADAM9 ADAMTS1 ADAMTS15 ADAMTS18 ADAMTSL3 ADD3 ADGRE5 ADGRL2 AFF1 AFF3 AFF4 AGER AHI1 AIFM2 AKAP13 AKR1C3 AKT2 AKT3 ALDH2 ALG14 ALK ALOX12 ALOX15 ALOX5 AMER1 AMOT ANKRD44 ANLN ANP32A ANXA1 AP3M2 APAF1 APC APC2 APH1A AR ARAF ARAP2 AREG ARF6 ARHGAP20 ARHGAP25 ARHGAP26 ARHGAP4 ARHGEF12 ARHGEF2 ARHGEF4 ARID1A ARID1B ARID2 ARID4A ARMCX2 ARNT ASL ASPM ASTN2 ATF1 ATF2 ATF3 ATF4 ATF5 ATF7IP ATM ATP8B1 ATR ATRX AUH AURKA AXIN1 AXIN2 B2M B3GNT6 B4GALT5 BAALC BACH2 BAD BAG1 BAG3 BAK1 BAP1 BATF BAX BBC3 BCAS3 BCAS4 BCL10 BCL11A BCL11B BCL2A1 BCL2L1 BCL2L11 BCL2L12 BCL2L2 BCL3 BCL7A BCL7B BCL9 BCOR BCR BFSP2 BGN BIRC2 BIRC6 BLCAP BLM BMI1 BMPR1A BNIP3 BOK BOP1 BORCS8-MEF2B BRCA1 BRCA2 BRD2 BRD3 BRD4 BRIP1 BRMS1 BRWD3 BSPRY BTBD19 BTG1 BTK BUB1B C2CD5 C3AR1 CADPS2 CAGE1 CALCA CAMK2B CAMK2D CAMKK2 CAMTA1 CARD8 CASC3 CASP1 CASP8 CASP9 CAV1 CBFA2T3 CBFB CBL CBLB CBLC CBX4 CCDC6 CCN1 CCN2 CCNA2 CCNB1IP1 CCNC CCND3 CCNE1 CCNF CCNG1 CCNT1 CCR1 CCR7 CD109 CD151 CD200 CD248 CD44 CD46 CD52 CD53 CD55 CD6 CD69 CD74 CD79B CD9 CDA CDC20 CDC25B CDC25C CDC27 CDC34 CDC42 CDC6 CDC73 CDH1 CDH10 CDH13 CDH20 CDK1 CDK11A CDK11B CDK16 CDK2 CDK2AP1 CDK4 CDK5 CDK5R1 CDK6 CDK7 CDKN1A CDKN1C CDKN2B CDKN2D CDKN3 CDT1 CEACAM1 CEACAM7 CEBPA CEBPB CELA1 CEP43 CFAP20 CFLAR CHD2 CHD3 CHD9 CHEK2 CHFR CHIC2 CHKA CHN1 CHRNB4 CIC CIRBP CITED2 CITED4 CKS1B CLIC4 CLTC CLU CMC4 CMTM7 CNBP CNNM4 CNR2 CNTN4 CNTN6 CNTRL COL11A1 COL16A1 COL19A1 COL1A1 COL1A2 COL28A1 COL4A3 COPS2 CORO1A CORO1C COX19 COX6C CPLX2 CRB2 CREB1 CREB3L1 CREBBP CRIPTO CRIPTO3 CRK CRKL CRTC1 CRTC2 CRTC3 CRYAB CSE1L CSF1 CSF1R CSMD3 CSNK1A1 CSNK2A1 CSPG4 CST6 CSTA CSTB CTHRC1 CTNNA1 CTNNB1 CTNND1 CTNND2 CTTN CUBN CUEDC1 CUL1 CUL4B CUX1 CXCL10 CXCL2 CXCL3 CXCR3 CYB5R4 CYLD CYP19A1 CYP1A1 CYP2A6 CYP2D6 CYP7A1 CYP7B1 CYRIA DAB2 DAB2IP DACH2 DAXX DBN1 DCC DDB2 DDIT3 DDX1 DDX5 DDX6 DEK DENND2B DENR DGKE DHRS3 DIP2C DIRAS3 DKK1 DLC1 DLG1 DLGAP1 DLST DMBT1 DMTF1 DNAJC24 DNAJC9 DNAL4 DNASE1L3 DNMT1 DNMT3A DOP1B DPT DSG2 DST DTX2 DUSP10 DUSP2 DUX4 DYM DYRK1A DYRK1B E2F1 E2F2 E2F3 E2F4 E2F6 EBAG9 EBF1 ECM1 ECT2 EDRF1 EEF1A2 EGF EGFL6 EGFR EGR2 EGR3 EHMT1 EIF1AX EIF2AK2 EIF3A EIF3C EIF3E EIF3F EIF4A2 EIF4E EIF4EBP1 ELAVL1 ELF4 ELK1 ELK3 ELMO1 ELOVL5 EML4 EMSY ENAH ENC1 ENO1 ENPP2 ENPP7 EP400 EPB41L3 EPCAM EPG5 EPHA1 EPHA2 EPHA3 EPHB6 EPO EPOR EPS15 EPS15L1 EPS8 ERBB3 ERC1 ERC2 ERCC1 ERCC2 ERCC3 ERCC4 ERCC5 ERCC6 ERCC8 ERG ERVW-1 ESR2 ESRRA ESRRG ETS1 ETS2 ETV1 ETV5 ETV6 EXOC4 EXT1 EXT2 EZH2 FABP3 FAM117A FANCA FANCD2 FANCE FANCF FANCG FAT2 FBLN1 FBXL7 FBXO31 FBXO5 FBXW7 FCGR2B FCRL4 FEN1 FGF11 FGF12 FGF13 FGF5 FGF6 FGF7 FGF8 FGF9 FGFR4 FGR FH FHL2 FLCN FLI1 FLII FLNB FLT1 FLT3 FMNL3 FMOD FN1 FNBP1 FNIP1 FOSB FOSL1 FOSL2 FOXA1 FOXL1 FOXO1 FOXO3 FOXO4 FOXP1 FOXP3 FRAT1 FRMD8 FRYL FSCB FST FSTL3 FUBP1 FUT8 FXYD5 FYN GAB1 GAB2 GABPB1 GADD45A GAK GALNS GALNT5 GAS1 GAS6 GATA1 GATA3 GATA6 GBP1 GCNT3 GDF10 GFI1 GFI1B GGH GGTA1 GHR GHRL GLB1 GLI2 GLI3 GLMN GMPS GNA11 GNA12 GNAQ GNAS GOPC GPA33 GPC3 GPC5 GPHN GPR161 GPR68 GRB10 GRB2 GREM1 GRIN2D GRN GRP GRPR GSK3B GSN GSPT1 GSTM1 GTF2A1 GUCY1A2 H1-5 H2AX H3C2 HAS2 HBP1 HDAC2 HDAC4 HDLBP HERPUD1 HES1 HEXIM1 HFE HGF HHEX HIP1 HIPK2 HIVEP1 HIVEP3 HLTF HMGA1 HMGA2 HMGB1 HMGCR HNF1A HNRNPD HNRNPK HOOK3 HOXA3 HOXB8 HOXC13 HOXD13 HPR HPSE HRAS HSP90AA1 HSP90AB1 HSP90B1 HSPA9 HSPD1 HSPG2 HTATIP2 HUS1 ICAM5 ID2 ID4 IDH1 IDH2 IDNK IER2 IER3 IFNAR1 IFNGR2 IGF1 IGF1R IGF2 IGF2BP1 IGF2R IGFALS IGFBP2 IGFBP7 IGSF8 IKZF1 IKZF2 IL16 IL1B IL22 IL22RA1 IL23A IL2RA IL2RB IL3 IL5 IL6 IL6ST IL7 ING2 ING3 ING4 INHA INHBE INPPL1 INTS6 IQCE IRAG1 IRAG2 IRF2BP2 IRF4 ITGA11 ITGA9 ITGAX ITGB4 ITK JAG1 JAG2 JAK2 JAK3 JAKMIP1 JAZF1 JUNB JUND KAT6A KAT6B KCMF1 KCNH1 KCNK5 KCNQ5 KCTD2 KDM2B KDM3A KDM4C KDM5A KDM5C KDM6A KDM8 KDR KDSR KEAP1 KIAA1549 KIF14 KIT KITLG KIZ KLF3 KLF4 KLF5 KLF6 KLK11 KLK2 KLRK1 KMT2A KMT2C KMT2D KNL1 KPNA5 KRAS KRT73 L1CAM LACTB LASP1 LATS1 LATS2 LCK LCP1 LDB1 LEF1 LFNG LGALS3 LGI1 LHCGR LIFR LIMD1 LIMK1 LMF1 LMO2 LMO7 LNPEP LOX LOXL3 LOXL4 LPAR1 LPP LRBA LRIG1 LRP2 LRP5 LTA LTB LTBP3 LTBR LY6E LYL1 LYN LYPD3 M1AP MACF1 MACROD1 MAD1L1 MAF MAFA MAFG MAFK MAGEE1 MAMDC4 MAML2 MANF MAP2 MAP2K1 MAP2K5 MAP3K1 MAP3K6 MAP3K8 MAP4 MAP4K2 MAPK1 MAPK10 MAPK12 MAPK14 MAPK3 MAPK6 MAPK7 MAPK8 MAPK9 MARCHF3 MAS1 MATK MBD2 MC2R MCC MCF2 MCL1 MCM2 MCM5 MCPH1 MDK MDM2 MDM4 ME3 MECOM MEF2C MEF2D MEIS1 MEN1 MERTK MET METAP2 MFHAS1 MIB2 MID1 MIER1 MITF MIXL1 MLF1 MLH1 MLLT1 MLLT10 MLLT3 MLLT6 MME MMP14 MMP2 MMP9 MN1 MNAT1 MNX1 MPL MPP1 MPPE1 MRC1 MRE11 MRTFA MSH3 MSH6 MSI2 MSN MST1 MST1R MTA1 MTA3 MTMR3 MUC1 MUC13 MUC16 MUC17 MUC5AC MUC6 MUTYH MVP MXD1 MYB MYBBP1A MYBL1 MYCL MYCN MYD88 MYEOV MYH11 MYH9 MYOD1 NAA10 NAB2 NACA NAPA NAV1 NBL1 NBN NCAPD2 NCK1 NCKIPSD NCOA1 NCOA2 NCOA3 NCOA6 NCOR1 NCOR2 NDRG1 NDRG2 NECTIN4 NEIL1 NEU3 NF1 NFAT5 NFATC1 NFATC2 NFATC3 NFE2L2 NFIB NFIC NFIX NFKB1 NFKB2 NFKBIA NIN NIPBL NKAIN2 NKX3-1 NLRC4 NLRP2 NLRP8 NME3 NMT1 NOD1 NONO NOTCH1 NOTCH2 NOTCH4 NPAP1 NPM1 NPY1R NQO1 NR2F1 NR2F6 NR3C2 NR4A3 NRCAM NRF1 NRIP1 NSD1 NSD2 NSD3 NTRK2 NTRK3 NUDT6 NUMA1 NUP214 NUP98 NUTM1 NUTM2B OBSCN OLFM4 OLIG2 OMD OPCML ORAI2 OTOF OTX2 P2RX7 P2RY8 PACSIN2 PAEP PAF1 PAK1 PAPPA2 PARVB PATJ PATZ1 PAWR PAX2 PAX3 PAX5 PAX7 PAX8 PBRM1 PBX2 PBX3 PCDHB7 PCED1B PCM1 PCNA PCSK7 PDCD1LG2 PDCD4 PDCD6 PDE11A PDE4D PDE4DIP PDGFB PDGFRL PDS5B PDX1 PEBP1 PECAM1 PEG10 PER1 PFN1 PGF PGGHG PHF20 PHF6 PHIP PHLPP1 PHLPP2 PHOX2B PIAS3 PICALM PICK1 PIERCE2 PIGR PIK3CA PIK3CD PIK3R1 PIK3R2 PIK3R5 PIM1 PIM2 PIM3 PITX1 PKDREJ PKHD1 PKIG PKM PKNOX1 PLA2G2A PLA2G4A PLAG1 PLAGL1 PLAUR PLCB1 PLCH2 PLD1 PLEKHA8 PLEKHB1 PLK1 PLPP3 PLXNB1 PMEL PML PMS1 PMS2 PNMA1 POLH POU2F2 POU4F1 POU5F1 POU6F2 PPARD PPARG PPFIBP1 PPM1D PPP1CA PPP1R14B PPP1R16B PPP1R1A PPP1R1B PPP2R1A PPTC7 PRCC PRDM1 PRDM16 PRDX1 PREX1 PRG4 PRKAB1 PRKAR1A PRKCD PRKD1 PRLR PROS1 PRP4K PRPS1 PRRX1 PSAP PSEN2 PSIP1 PSMD2 PTBP1 PTCH1 PTCH2 PTCRA PTEN PTH PTHLH PTMA PTN PTP4A3 PTPA PTPN11 PTPN13 PTPN21 PTPN6 PTPRD PTPRE PTPRG PTPRH PTPRK PTPRU PTTG1 PTTG1IP PUS10 PXN PYY RAB1A RAB5C RAB8A RABEP1 RABGAP1L RABGGTB RAC2 RAC3 RACK1 RAD23A RAD23B RAD51B RAD51D RAD52 RAD9A RAF1 RALA RALB RALGDS RALGPS2 RAMP1 RAN RANBP17 RAP1A RAP1B RAP1GAP RAP1GDS1 RAP2A RAP2B RAPGEF1 RAPH1 RARB RARG RARRES1 RASA3 RASAL2 RASGRF2 RASGRP1 RASL11B RASSF1 RASSF2 RASSF6 RB1 RB1CC1 RBBP5 RBBP6 RBBP7 RBBP8 RBL1 RBL2 RBM34 RBM5 RCC2 RCHY1 RECQL RECQL4 RECQL5 REG3A REG4 RELA RELB REPS2 RERE REST RET RFX2 RFX5 RGL1 RGS1 RGS19 RHBDF2 RHBG RHCG RHOA RHOB RHOBTB1 RHOC RHOF RHOG RHOH RIOX2 RLF RMND5B RNASET2 RNF139 RNF157 RNF213 RNF216 RNF220 RNF43 RNF7 ROBO1 ROR2 RPA2 RPL10 RPL22 RPL26 RPN1 RPS6KA1 RRAS RRAS2 RREB1 RRM1 RRP9 RSF1 RSPO1 RSPO2 RSPO3 RSRP1 RTN4 RUNX1 RUNX1T1 RUNX2 RUNX3 RUVBL1 RUVBL2 S100A7 S100B S100P S1PR4 SAG SATB1 SAV1 SBDS SBNO1 SCAMP4 SCARB1 SCLT1 SCYL1 SDC1 SDC3 SDC4 SDCCAG8 SDHAF2 SDHB SDHC SDHD SEL1L SELE SEMA4D SEMA5B SEPTIN5 SEPTIN6 SEPTIN9 SERPINB1 SERPINB3 SET SETBP1 SETD2 SFMBT2 SFPQ SFRP4 SGMS1 SH3BGRL2 SH3BP2 SH3GL1 SH3GL2 SHBG SHC4 SIAH2 SIK3 SIPA1 SIRT1 SIX1 SKI SKIL SKP2 SLAMF6 SLC16A3 SLC19A1 SLC26A11 SLC27A1 SLC30A5 SLC34A2 SLC38A2 SLC39A6 SLC44A4 SLC45A3 SLC4A1 SLC5A5 SLC5A8 SLC67A1 SLC6A3 SLC9A2 SLC9A9 SMAD2 SMAD4 SMAP1 SMARCA4 SMG6 SMO SMYD3 SNAI2 SNAPC3 SNCG SNX5 SOCS1 SOCS2 SORBS2 SOX11 SOX2 SOX3 SOX4 SOX5 SOX8 SOX9 SP110 SPA17 SPAM1 SPECC1 SPI1 SPINK7 SPINT1 SPOP SPP1 SPPL2B SPPL3 SPTAN1 SRGAP3 SRI SRPK2 SRSF3 SS18 SSBP3 SSPN SSX2 SSX4 ST13 ST6GAL1 STAG1 STAG2 STARD13 STARD8 STAT3 STAT5B STEAP2 STIL STK11 STK38L STK4 STRN STX4 SUFU SUZ12 SWAP70 SYNE1 SYNE2 SYNPO2 TAB3 TAC1 TACC1 TAF15 TAL1 TAL2 TAP1 TAP2 TBX21 TBX22 TCEA1 TCF12 TCF3 TCF7L2 TCTA TEC TECTA TEK TERT TET1 TET2 TFAP2A TFAP4 TFE3 TFG TFPT TFRC TGFA TGFB1 TGFB3 TGFBI TGFBR2 TGFBR3 THADA THBS3 THPO THRAP3 TIAM1 TIE1 TIMP2 TIMP3 TJP2 TK1 TLCD2 TLCD3A TMPRSS6 TMSB10 TNFAIP1 TNFAIP3 TNFRSF11A TNFRSF11B TNFRSF1B TNFRSF6B TNFSF13B TNFSF15 TNFSF18 TNR TOP1 TOP2A TOP2B TOPORS TP53 TP53BP2 TP53INP1 TP73 TPD52 TPK1 TPM3 TPM4 TRAF1 TRAF3 TRAF4 TRAF7 TRAP1 TRHR TRIAP1 TRIM33 TRIM37 TRIM62 TRIP11 TRPM1 TRPV1 TSC1 TSC2 TSPAN1 TSPAN8 TSPOAP1 TTC39B TTLL3 TWIST1 TYMP TYRO3 UBA7 UBE2C UBE2D2 UBE3A UBL7 UCHL5 UNC79 UQCRC2 USP15 USP3 USP32 USP38 USP39 USP4 UTP3 VAC14 VAMP8 VAV1 VAV2 VAV3 VCAN VCL VEGFA VRK1 VTCN1 WAS WASF2 WDR77 WDR82 WIF1 WNK2 WNT10B WNT2 WNT3 WNT3A WNT6 WRAP53 WRN WT1 WWOX WWP1 XAF1 XIRP1 XPA XPC XRCC3 XXYLT1 YBX1 YES1 ZBTB16 ZC3H8 ZDHHC14 ZDHHC3 ZDHHC7 ZEB2 ZFHX3 ZFP36L1 ZMYND8 ZNF146 ZNF217 ZNF281 ZNF318 ZNF331 ZNF35 ZNF384 ZNF423 ZNF442 ZNF521 ZNF569 ZNF608 ZNF875 ZSCAN22
